Paper: PMC4383158
Source: Rummagene, which extracts columns of genes from supplementary tables. Genes are given as human symbols even where the study used another organism, and not in the table's order.

Column: JDR2015-289734.pdf-10-Gene_name
Genes (16): ADAM9 CTSA CTSC CTSD CTSE CTSL CTSZ DPP4 KLK10 KLK13 KLK3 KLK6 MME MMP2 MMP9 PRTN3

Column: JDR2015-289734.pdf-12-Gene_name
Genes (17): AGT APP BSG CST6 CSTA CSTB FETUB LCN1 LCN2 PI3 SERPINB5 SERPINB6 SPINT2 TFPI TFPI2 TIMP1 TIMP2

Column: 289734.f2.xls-Proteases_array-Unnamed_3
Genes (34): ADAM8 ADAM9 ADAMTS1 ADAMTS13 CTSA CTSB CTSC CTSD CTSE CTSL CTSS CTSV CTSZ DPP4 KLK10 KLK11 KLK13 KLK3 KLK5 KLK6 KLK7 MME MMP1 MMP12 MMP13 MMP2 MMP3 MMP7 MMP8 MMP9 PCSK9 PLAU PRTN3 PSEN1

Column: 289734.f2.xls-Protease_inhibitors_array-Unnamed_3
Genes (30): AGT APP BSG CST3 CST6 CSTA CSTB FETUB LCN1 LCN2 LXN PI3 RECK SERPINA12 SERPINA5 SERPINA9 SERPINB5 SERPINB6 SERPINB8 SERPINE1 SPINT1 SPINT2 SPOCK1 SPOCK2 TFPI TFPI2 TIMP1 TIMP2 TIMP3 TIMP4
